Paper: PMC7071087
Gene lists read by software from the paper's tables and supplementary files (Rummagene). Names were converted to human gene symbols, whatever the organism studied; row order is not kept.

Column: neu.2019.6694.nxml--Neurologic_injury_level
Caption: onset of symptoms and tSCI patients were recruited at least 2 months after injury (**Table 1**)  Demographic and Clinical Information of the Traumatic SCI PatientsC4C7C6C5C2C3C8C1
Genes (6): C7, C2, C6, C5, C3, C4A
